Paper: PMC11785924
Gene lists read by software from the paper's tables and supplementary files (Rummagene). Names were converted to human gene symbols, whatever the organism studied; row order is not kept.

Column: jci-135-168730-s029.xlsx-Supplementary_Figure_5-Supplementary_Figure_5A
Genes (153): ABCA13, ACAT2, ACBD6, ADAM9, ADRA1D, ANKDD1B, AQP1, ARK2C, ARL11, ASPNAT, ATP2B1, B4GALNT3, BARX1, BATF3, BEX1, BEX2, BEX3, BMP7, C16orf89, C17orf100, C1QTNF2, C1orf53, CACNA2D3, CCDC62, CCNG1, CDCP1, CDK2AP1, CDK3, CFAP46, CKB, CKMT1A, CMTM8, COX4I1, COX6B1, CPLX1, CPLX2, CXCL5, CYB5R3, DEPP1, DIRAS1, DNAJC15, ELL2, EMCN, EPDR1, ESM1, EVI2A, F2RL1, FBXO25, FCN3, FIS1, FSTL5, GCHFR, GDF6, GGCT, GNG12, GNG4, GP1BB, GPR27, GUCY1A2, HBB, HINT2, HLX, HNRNPA1L3, HOMER2, HOOK1, HRK, IL4I1, JAKMIP1, KCNE3, KCNJ11, KCNJ4, LIFR, LIPC, LONRF2, MAN2B2, MAP7, ME2, METTL9, MIEN1, MMP10, MMP2, MYEOV, MYOZ2, NCKAP5, NDUFB5, NEFM, NELL2, NFIX, NIPSNAP2, OPN3, PFDN6, PGLYRP4, PHGDH, PLGLB2, PPP1R14C, PRKACB, PRND, PTCRA, PTGS1, PTPN6, RAB11FIP4, RAB9A, RBM34, RGCC, RGS20, RHBDL3, RNF103-CHMP3, RNF167, RPL15, RPL34, RPS15, RSPO3, SAP30, SEC61B, SERPINC1, SH2D2A, SH3GL3, SLC22A16, SLC25A10, SLC35H1, SND1, SNRPD3, SNRPN, SPATA25, SPEG, SPTBN4, SRPRA, ST6GALNAC3, STC1, STMN3, STXBP6, TESK2, TMED3, TMEM134, TMEM171, TNFRSF11A, TNNT1, TP53I11, TPGS1, TPPP3, TRMT6, TSPO, TXNRD3, UBE2E1, UBE2N, UGT8, UNC13A, VAMP7, VAT1L, WNT16, XAB2, YWHAH, ZNF853
